Paper: PMC11007997
Source: Rummagene, which extracts columns of genes from supplementary tables. Genes are given as human symbols even where the study used another organism, and not in the table's order.

Column: 12864_2024_Article_10231.nxml-Table_2-Gene
Genes (14): BAD, BAX, BCL2, CCNA2, CCNB1, CCND1, CCNE2, CDK1, CDK2, FABP4, GAPDH, HOXA9, LPL, PCNA
